Paper: PMC6431671
Source: Rummagene, which extracts columns of genes from supplementary tables. Genes are given as human symbols even where the study used another organism, and not in the table's order.

Column: Table_5.XLSX-组学-关键节点关系from_string-node1
Caption: were input as major nodes into STRING database. Detailed information obtained is provided in **Supplementary Table S5**  Major Predicted Hubs and Experimental Candidates. The node 1 and 2 are major predicted hubs and experimental candidates. These nodes and their parameters were ready to input into STRING database  Click here for additional data file
Genes (19): A2M, ABL1, AKT1, APOA1, APOB, CREB1, CTNNB1, EEF2, HP, ITIH2, ITIH4, LSM6, ORM1, SERPINA1, SERPINC1, SERPING1, SMAD4, TP53, VEGFA

Column: Table_5.XLSX-组学-关键节点关系from_string-node2
Genes (19): A2M, ABL1, AKT1, APOA1, APOB, CTNNB1, HP, HRG, HSPA8, ITIH2, ITIH4, LSM6, ORM1, SERPINA1, SERPINC1, SERPING1, SMAD4, TP53, VEGFA

Column: Table_4.XLSX-Sheet1-Gene_Name
Caption: screening with above criteria, 12 candidates were identified as major predicted hubs, provided in **Supplementary Table S4**  Major Predicted Hubs from interative analysis. Major predicted hubs were selected due to their topological importance. “degree,” “betweenness,” and “closeness” as criteria to screen the putative targets for topological importance. “Degree” was defined as the number of links to one node. “Node betweenness” was defined as the number of the shortest paths between pairs of nodes that ran through one node. “Closeness” was defined as the inverse of the farness, which was the sum of the node distances to all other nodes. The closeness centrality can be regarded as a measure of how long it will take to sequentially spread information from the node to all the other nodes  Click here for additional data file
Genes (12): ABL1, ADCY1, AKT1, CREB1, CTNNB1, EEF2, GRK2, HSPA8, LSM6, SMAD4, TP53, VEGFA

Column: Table_3.XLSX-Sheet1-node1
Caption: those targets was higher than the medium value. Detailed information obtained is provided in **Supplementary Table S3**  The interaction data of RO putative targets and NPC known therapeutic targets derived from STRING database. The node 1 and node 2 are RO putative targets and NPC known therapeutic targets. Please refer to STRING database for parameter explainations  Click here for additional data file
Genes (193): ABCA1, ABCB1, ABCC2, ABCC8, ABCG1, ABL1, ABL2, ACSL1, ACSS1, ACSS2, ACVR1, ACVR1B, ACVRL1, ADA, ADCY1, ADK, ADORA3, AHCY, AK1, AK2, AK8, AKT1, ALDOA, ANG, ANKRD11, APAF1, ARAF, ARID1A, ATP1A1, BAG1, BCAS1, BCAS2, BCAS3, BPIFA1, BRAF, BRCA1, CAT, CCT3, CDC73, CDH1, CDK15, CDKN2A, CEP83, CFAP45, CFAP52, CLPB, COASY, COMTD1, COX4I1, COX5A, COX5B, COX6A2, COX6C, COX7A1, COX7B, COX7B2, COX7C, COX8A, CREB1, CRP, CRTC1, CTAG1B, CTNNB1, CTSA, DCC, DCTD, DNMT1, DPH5, DSE, EEF2, ENPP1, EPHB2, FABP6, FAS, FBP1, FECH, FGFR3, FHIT, FHL2, FLCN, FXYD5, GABBR1, GET3, GGNBP2, GRK2, GRK3, HCRT, HINT1, HNF1A, HRAS, HSPA8, IFNA1, IGLL5, IL10, KDM4C, KIF2C, KRAS, LGALS8, LSM6, MARCO, MC2R, MET, MLH1, MST1R, MT-CO1, MT-CO2, MT-CO3, MUC16, MYCL, NAE1, NAGA, NDE1, NDUFA13, NOC2L, NR1I3, NT5C2, NUDT5, PAPSS1, PBRM1, PCLAF, PCMT1, PDE4B, PDE4D, PEG10, PFKFB4, PHF20, PIGR, PIK3CA, PIM1, PNMT, PNP, POLA1, POLB, POLE, POLE2, POLE3, POLE4, PPARG, PPP1CC, PRCC, PRKAA1, PRKAB2, PRKAR2B, PRMT1, PRMT3, PTCH1, PTEN, PTPRU, RAD51, RASSF4, RET, RFWD3, RNF139, RORA, RPL27, RPL37A, RPL41, RPSA, RRM1, RRM2, RRM2B, SART1, SERPINA1, SERPINB4, SETD7, SIRT3, SIRT5, SLC25A4, SLC26A8, SLC49A4, SMAD4, SOAT2, STARD9, STK11, TFDP3, TGFBR2, TKT, TNK2, TP53, TRMT1L, TRPM7, TSHR, TXNDC5, UBAP1, UCK2, UTP25, VCP, VDR, VEGFA, WARS1, YWHAE, YY1AP1, ZNF521

Column: Table_3.XLSX-Sheet1-node2
Genes (181): ABCA1, ABCB1, ABCB11, ABCG1, ABL1, ACSL1, ACSS1, ACSS2, ACVR1, ACVRL1, ADA, ADCY1, ADK, ADORA3, AFG3L2, AHCY, AK2, AK8, AKT1, ALDOA, AMHR2, ANG, ANXA1, APC, ARAF, ARID1A, ATP1A1, BAG1, BAP1, BCAS2, BCAS4, BRAF, BRCA1, CAT, CCL8, CCT3, CDC73, CDH1, CDK15, CDKN2A, CEP83, CLPB, COX4I1, COX5A, COX5B, COX6A2, COX6B1, COX6C, COX7A1, COX7B2, COX7C, COX8A, CREB1, CRP, CRTC1, CSAD, CTAG1B, CTNNB1, CTSA, DCTD, DCUN1D1, DCUN1D3, DCUN1D5, DNMT1, EEF2, ENPP1, EPHB2, FAS, FBP1, FGFR3, FHIT, FHL2, FLCN, FOLR1, GALK1, GRK2, HASPIN, HCRT, HEMK1, HINT1, HNF1A, HRAS, HSPA8, ID2, IFNA1, IL10, KIF2C, KRAS, LGALS3, LSM6, MARCO, MET, MLH1, MMP11, MST1R, MT-CO1, MT-CO2, MT-CO3, MTTP, NAE1, NDE1, NME1, NOC2L, NR1I3, NT5C2, PAPSS1, PBRM1, PCLAF, PCMT1, PDE4B, PDE4D, PEG10, PFKFB4, PHF20, PIK3CA, PNP, POLA1, POLB, POLE, POLE2, POLE3, PPARG, PPP1CC, PRCC, PRKAA1, PRKAB1, PRKAB2, PRKAR2B, PRMT1, PRMT3, PSMG2, PTCH1, PTEN, PTK7, PTPRU, RAD51, RET, RNF139, RORA, RPL27, RPL37A, RPSA, RRM1, RRM2, RRM2B, SALL4, SARNP, SART1, SART3, SERPINA1, SERPINB3, SETD7, SIRT3, SIRT5, SLC25A4, SLC26A8, SLC49A4, SLC5A5, SMAD4, SMCHD1, SMO, SOAT2, SOST, ST3GAL1, ST6GAL1, STARD9, STK11, SULT2A1, SULT2B1, TFF2, TGFBR2, TP53, TRMT1L, TSHR, UCK2, VCP, VEGFA, VHL, VPS37A, YWHAE, ZNF638

Column: Table_1.XLSX-Sheet1-Gene_Symbol
Caption: seen as redundant compounds. Details about chemical compounds contained in RO are provided in **Supplementary Table S1**  Chemical compounds of RO and their gene targets in response to NPC. Each compound was provided with its corresponding NPC gene targets. We only select those compounds with similarity score > 0.8  Click here for additional data file
Genes (127): ABCA1, ABCB1, ABCB11, ABCC2, ABCC8, ABCC9, ABCG1, ABL1, ABL2, ACSL1, ACSS1, ACSS2, ACVR1, ACVR1B, ACVRL1, ADA, ADCY1, ADK, ADORA3, AFG3L2, AHCY, AK1, AK2, AK8, AKT1, AMHR2, ANG, ANXA1, APAF1, ARAF, ATP1A1, BAG1, CAT, CCL8, CCT3, CDK15, CLPB, COMTD1, COX4I1, COX5A, COX5B, COX6A2, COX6B1, COX6C, COX7A1, COX7B, COX7C, COX8A, CREB1, CRP, CTSA, DCTD, DNMT1, DPH5, EEF2, ENPP1, EPHB2, FABP6, FBP1, FECH, FHIT, GALK1, GET3, GRK2, GRK3, HASPIN, HCRT, HEMK1, HINT1, HSPA8, KIF2C, LSM6, MT-CO1, MT-CO2, MT-CO3, MTTP, NAE1, NAGA, NDE1, NOC2L, NR1I3, NT5C2, PBRM1, PCMT1, PDE4B, PDE4D, PFKFB4, PIM1, PNMT, PNP, POLA1, POLB, POLE, POLE2, POLE3, POLE4, PPP1CC, PRKAA1, PRKAB1, PRKAB2, PRKAR2B, PRMT1, PRMT3, RAD51, RORA, RRM1, RRM2, RRM2B, SERPINA1, SETD7, SIRT3, SIRT5, SLC25A4, SLC7A3, SOAT2, SULT2A1, SULT2B1, TFF2, TGFBR2, TKT, TNK2, TRPM7, UCK2, UTP25, VCP, VDR, YWHAE
